Paper: PMC12581182
Gene lists read by software from the paper's tables and supplementary files (Rummagene). Names were converted to human gene symbols, whatever the organism studied; row order is not kept.

Column: CTI2-14-e70062-s001.pdf-7-gene
Genes (46): CXCR6, TNFRSF1B, CCL4, CD82, ITM2A, PGAM1, RGS3, ANXA5, ADTRP, LAG3, CD27, PDCD1, CTSC, GZMH, SIRPG, NKG7, TIGIT, ADGRG1, PTMS, IL10, ASCL1, TNFRSF9, HAVCR2, SLC27A2, FASLG, HLA-DMA, CCL4L2, PLEK, HMOX1, GZMB, VCAM1, TNIP3, CHI3L2, CADM1, BATF, TIMD4, FKBP1A, SEMA4A, IFNG, SNAP47, CCL3, PKM, PRF1, GAPDH, TSPAN17, EOMES
